Paper: PMC11512102 (part 5 of 5)
Gene lists read by software from the paper's tables and supplementary files (Rummagene). Names were converted to human gene symbols, whatever the organism studied; row order is not kept.

Column: dmm-17-052000-TableS1.xlsx-v7-static-Breslow_Hh_Screen_Gene_name_mouse
Genes (1826): NT5C2 GET3 SKP1 TCP1 VPS4A RFX2 AMT MAP2 TUB MTHFD1 ARL2 TTLL8 NPM1 CCDC60 TEKT2 GLRX3 JAZF1 NUP62 CCDC68 MMP21 CD81 PPEF2 RABGAP1L DPCD FSD1L ATP8A2 ENDOU SQSTM1 MOGS KIF19 NCLN IGBP1 SLC39A10 PSKH1 TXNL1 PRPH RCAN2 EXOC6B PDE6B MTCL1 SLC25A10 DRG1 RABL6 GLI1 HDAC6 PTCH1 EFTUD2 APMAP LMO1 ISYNA1 SPATA6 IQCE BEST2 DRC3 SEC23B GAS2L2 SNTN CEP43 LUZP1 NTPCR CPD PPP2R3C ANO1 CDC73 GPR20 WBP2 PRDX1 TSC2 NAPG TAF15 BBS10 DYNLL2 CETN2 MCAM CD99L2 TTLL4 WASF3 SASS6 ECHS1 DIO1 WRAP53 PSMA6 ADAMTS16 DYNC1H1 NEK8 CCT3 ZNF423 DSTN SLC2A2 ARFGEF1 ADPGK LRRK1 SRI NIN XPO1 PAQR3 EPS15 NAXE TRIP11 P2RY14 YWHAQ TMEM232 DRD5 DYNC2I1 NRBP1 MAK SAV1 ELOVL4 SLF1 ATG7 ARIH1 CRX IFT140 EGFR GLI2 CDH23 LRRC23 WNK4 CTXN1 PYCR3 DIXDC1 TUBB2A ACTN1 PDE6D PFKM INPP5B CDC20 DRC4 FLNA PACSIN1 KIT HSD11B1 TPPP3 MED29 GUCY2F CEP19 SGPP1 SELENOT DRC10 ARF6 LZTFL1 CCDC15 BBS4 EEF1D ORC1 CFAP20 RO60 DNAJB13 SDCCAG8 CSTB CCHCR1 SLC75A1 ATXN10 LCP1 SPAST CDK1 PIK3R4 DAB2IP ONECUT2 CCDC40 HSPA1A GNA11 TTLL5 IDE MINDY4 ATG12 KCNJ10 AWAT1 WDR62 DNAAF5 POR CTDSP1 CCP110 GRK1 NGFR CIMAP1A NUDCD3 FBXW9 CHD5 GCDH PPID RPL7 PSMD5 IRS1 SCLT1 MS4A5 EXOC6 STAT3 RGS9 EIF4B NEK11 EEF1A1 TRRAP CERKL EFHB DNAH1 SPEF1 CCDC88A PKM CP EIF4A1 DCTN3 PCDH15 CSNK2A1 RPL18 GOLGA3 SPTAN1 ANXA7 ACOT9 PSMC2 ACTR10 DNAI3 EHD3 XPO7 IFT46 CSPP1 B9D2 PRPF38A TMEM138 HSPD1 CEP63 GLIS2 MAPKAP1 GALR2 DNHD1 CYLD ODAD2 PDZD7 POMK CEP57 B9D1 CCDC22 COPS8 ATP6V1D TACR2 TSGA10 BAG4 PAICS IFT25 TUBG1 PRICKLE3 LSM2 HNF1B VDAC3 PTPRQ OSR1 MAN1C1 ACLY DMAC2L QDPR TUBB4A DRG2 ENKD1 ABCA13 HTR6 PPARA HSPA8 ADH5 STIL NDUFA10 MYB PHGDH CCNO MED31 GPC1 MCRS1 HSPA5 CKAP2L TTC8 NPY2R DNAH5 ATG5 CCDC74A MKS1 RRP7A HYAL3 GLIPR2 PEBP1 PSMA7 CD9 CHP1 HAUS4 DCTN2 KPNB1 DHX30 CYS1 WDR11 ABHD6 USP9X AHI1 PYCR2 PTCHD3 NEDD4L TULP4 OPN1MW MAPKAPK5 CATSPERB CCDC77 GNAQ PPM1L MAD2L1 RALGAPA1 TMEM70 PROM1 WDR90 IMMT FLCN FOXJ1 PEF1 PDAP1 ATR FOXN4 ATP2B4 PTK2 MYH10 CFAP65 WDR38 CFAP43 EMC3 CLASP1 SPATC1 MARCHF7 TBX3 ATF3 NEDD1 TPGS1 AKAP9 ANKRD42 RPS9 UBXN10 CDH16 SHROOM3 SLC25A31 ODAD4 SH3GL1 CEP20 PHLPP2 PAM NME5 SLC26A6 CYP4B1 AK5 CSNK1A1 DVL3 KARS1 WDR47 ATG3 WDR19 HSPB1 TOGARAM2 FSIP1 RGS9BP ASRGL1 SPAG16 SHANK2 SEC23A BAG3 SLCO4C1 STK3 SGPL1 CCT6A KNCN TUBB IQCB1 STOX1 EPS15L1 ALMS1 TXNDC15 RAB17 BBS2 CFAP91 PLK4 CDK20 TAGLN2 CNGA2 MYO15A SF3B2 PKIG WDR48 PSMD3 RSPH14 DVL1 LRP2BP KCNF1 GLB1L2 PPP2R1A CYFIP2 MACROH2A1 NEK1 ANKMY2 IFT80 FAM161A IQUB LYZL4 DDX6 DNAAF1 LAMB1 CST11 PROM2 DYDC1 SH3GLB1 CD36 SIRT2 USP19 MPC2 CYRIB MYO3B GPD2 CDHR1 LCP2 CRYAB DHX40 DNAH3 CIMAP1B BBS12 ABCE1 IDI1 FMO5 TMEM218 SCRN3 TEKT1 PTGS1 CATSPERZ TXNDC8 RPL21 PRKAR1B LMNB1 DPH2 ARHGAP1 WNK1 CRYM ARHGAP35 RPS13 NDUFS1 SAG CTNNB1 DNAH2 TACC2 PRPF6 PDE4C E2F4 HAVCR1 DZANK1 PAQR5 ATP6V0D2 GOLGB1 PRNP ACTB SYNCRIP ABLIM3 IQCK PHB1 HSPH1 TBC1D31 ZIC2 MYO5B TMX2 ZMYND10 DSC2 UBA1 RAB8A GET1 RABEP2 ACE2 EVI5L TAPT1 TACR1 CTTN RGS22 CCDC146 DHRS3 ISLR COPB2 EDC4 CAMK2D PDLIM5 DYNLRB1 PIN1 CROCC ACTR3 DNAI4 MCM2 SPART TTC29 TBC1D30 RAD23A ANXA4 MYH9 NOTCH4 CBL CISD3 USP14 SPATA13 AP2B1 TTF2 CC2D2A STRADB DCXR NEDD9 SLC4A8 CEP76 SUFU BLOC1S6 TPT1 SLC22A4 PSME1 TMC5 BAG6 SLC26A3 DNAJB6 TRANK1 CCDC18 SRA1 RILP ARR3 MAPK1 KCNJ13 CEP68 GUCA2B HSPA9 PGK2 HAUS8 MORN3 DYNLT2B KIF5B LRRC8B ARMC3 HSPA1L DRC11 PTPRK IFT22 RRP12 WDR5 PARG NR1D1 ADCY10 SCAPER CDS1 SLC25A3 CHCHD2 RPGRIP1L TCHP AK7 DRC12 CEP78 C2CD3 PA2G4 RSPH10B FNBP1L RFX3 RGS3 HADH TUBGCP6 STOML3 SNAP29 RRM1 ARL2BP CATSPER4 PIGK PARD3 HSPBP1 PLA2G3 CSNK1G1 RYR3 NUDC RAB3IL1 DNAJA4 KIF24 WDPCP AMBRA1 WWTR1 PPP2CA DNAAF10 BBS5 EPS8L2 OPN3 EEF1B2 NDE1 ERBIN SNRNP200 NR1H4 VCP ATP2A2 HSD17B4 KLC1 PPP6R3 SUMF2 GNGT1 TEX26 DPY30 KLC3 GLUL PRKAB2 ODF1 GBF1 CPAP RUVBL2 BBS7 DPYSL2 PRKCB PLCH1 CASK FUZ CKAP2 YAP1 ACTR2 UGP2 ANK3 SLC12A2 HIF1A XPNPEP3 CFAP57 NFE2L2 HSP90B1 ANLN FKBP8 GNAT1 DDX21 PRPF31 APP CABYR SPA17 YWHAE BBS9 PEX6 DYRK2 RAB10 AVIL TUBGCP5 HTR1B PSEN1 TRAF5 TPM3 KTN1 CEP135 CYP51A1 CDK11B ANO2 CAPZB CNOT10 TNPO1 TMEM141 CHPT1 GNAI3 AP3M2 KIF11 PTGS2 SSTR3 DRC8 RAPGEF2 GPX4 CCR6 IPO7 RPGR CLIC6 UMOD GNB1 CIAPIN1 EZH2 ZC2HC1C FANK1 TESK1 NUP107 OPN1SW PCGF5 ALDH1A1 PKD1L1 LANCL2 PARVA TMEM17 KIF5C CEP120 IGF1R EVC2 PLS3 GNAL TMEM216 PPP5C PRKACA RPL27 PPP1R14C STIP1 GSK3A AKAP3 TTBK2 KIZ FTSJ3 CDK10 CALU NDRG1 CCDC50 CSNK2B TTLL9 PHC1 BPIFA1 CIBAR1 ARPP19 LRRC43 TTC12 MORN2 PRPF8 AKAP14 NUP98 HKDC1 SMAD2 TULP2 FEZ1 AGR3 HMGB2 CPNE3 TACR3 LIN54 CLTC IMPDH2 EIF2A HSPA4L LRRC20 FLACC1 SLC27A2 DNALI1 CALR ATOH1 ONECUT1 MAP9 ACACA GNAS ANPEP CATSPER2 RTCB IFT38 MAP4 ARPC3 CKAP5 RETREG1 LRRC72 GAPDH MAPRE2 IFT20 OPN5 ANAPC2 TUBA1A RPS7 CCDC181 KRT13 EEF2 COG4 CNGA1 RIBC2 MLF1 NME1 USP2 CFL1 TRAPPC9 SKA2 KIF27 GDF5 B4GALT1 MX1 SNAP25 CRHR2 DLEC1 CCDC34 EFHC2 NEK2 PSMC5 NPY5R VPS37B PHYHD1 UQCRC2 BRCA1 DCDC2 EFCAB6 TOX3 CEP104 SLC4A1 CCDC172 IFT54 GMNC THOP1 SLC9B2 UNC119 CATSPER1 GNAT3 MT3 PDE4B SEPTIN7 RAB36 PDE6A PTGES3 HNRNPK RSPH6A PPP4R4 ABHD2 TRIM32 RRAS CFAP36 AK2 NDC80 XPO5 PLSCR2 DDX1 TTLL1 TBX1 NASP UBQLN1 CNOT3 ODF2L SPTBN5 TBC1D32 DNAH12 RAB27A DNAH6 LZIC ENTR1 LRRK2 ADAMTS8 MXI1 EVI2A TXNDC9 CRNKL1 PRSS16 CD151 LRRC34 MYCBP FAM114A2 HAUS3 STUB1 TTC23 GMPR KCNAB2 KCTD10 SEC63 SEPTIN12 KCNRG TOPORS CEP290 WASF1 CDC5L TCTN2 CFAP52 TTC17 AGBL2 LRRC49 HACD3 MYCBP2 DYDC2 NCK2 OSBPL1A CAPS2 TOM1 CCDC39 KIF14 ACAT1 DNAAF4 POC1A SUSD2 PRAF2 ADCY6 FBXO15 PSMB5 GSN GOLGA5 WDR5B CAPG NEK3 SRGAP3 CNGB1 RAB11A DYRK3 IGF1 ALDH18A1 PPP1R42 LASP1 LGALS3 USP36 CETN1 HSP90AB1 PFKP NAPEPLD PRKAR2B DRC2 RANBP1 DYNC2LI1 ATMIN GDI2 EPHX1 MARK4 GIT1 RNF26 LRRC51 CCDC14 HK1 SENP3 ACTR1B PACSIN2 BBIP1 HIPK1 PRIM2 RSPH4A CALML4 PTPN11 CCT2 IDH1 DDX5 TARS1 RGS14 LAMA5 CATSPER3 ATG14 PIK3CG TMEM67 DDX59 MAP1S KIF3B PIBF1 LRRC46 TUBD1 PSMC1 SEPTIN6 CORO1B RAPGEF3 CCDC63 LCLAT1 CCDC81 MDH1B GART CAB39 CELSR3 PDC EEF1G PPP1R7 PBK VIM UBC SEC22B ANXA5 ASAP1 PTPN13 GSTO1 RCSD1 CDC42 NEURL4 TMED7 CLRN1 ANXA6 WDR54 MIPEP CIBAR2 HADHA CLIP1 IQCH SLC2A1 PIK3C3 COQ10A TEKT5 DCTN1 GABARAP CUL7 SMO HUWE1 TBCE FKBP5 SLC9B1 CEMIP2 ARMC2 NACA DYNC2I2 HAP1 HSP90AA1 SHH POC5 PPP2CB COMT PLIN3 PODXL PIK3AP1 IST1 LPP EFCAB10 DNAH14 DISC1 DNAI7 WDR1 PCM1 TACC1 IFT88 ARHGAP18 CCDC13 IFT52 ENPP5 ERP44 RRH TCEA2 MAP1A CAT KDM3A NUDCD1 DEFB1 SAXO1 MYO5A CEP97 ALDOC GUCY1A2 RIBC1 DNAAF3 ODAD3 PRDX4 SYNE1 TMEM80 ADGB SKA3 PRKAR2A RPGRIP1 CTSZ NUBP1 CPLANE2 TPPP2 EXTL2 DYNC2H1 PPP1R2 DYNC1LI2 DRC1 DMD CFAP44 P4HA1 SEPTIN9 PSMD1 RAB35 RAB1B PRPH2 LRRC71 TMEM177 NRXN1 FBXL13 NUDT21 ASPM GSTA2 MST1 PARD6A CBX5 CENPF ASNS GPR22 FLII RAB15 DDAH1 NT5C3A CFB KIF2A TUBE1 MAPRE3 CFAP70 ADAM17 AP1M2 HSPA2 PLEKHB1 QRSL1 KLHDC9 SKA1 EPB41 TEKT4 RHO ATP8A1 CBS RPLP2 STK10 IFT172 TTC21B TGFBR1 LRRC73 DNAH10 SCCPDH CEP128 NINL CEP72 PPIA MLEC RFX4 ROM1 TM9SF3 WBP2NL CAMK2A YWHAZ CILK1 IPO5 SSNA1 TTLL11 NOTCH1 TUSC3 RNF34 TUBB2B LDHC RBX1 MRPL4 SMAD3 HTT PRKACB OSBPL6 CFAP73 DRC5 SLC2A13 CNOT1 SRRT AXL PARP2 SEPTIN11 CCDC66 HARS1 NME3 IFT56 CAPSL PLCB4 FHDC1 PPP1R36 EXOC3 UBR4 ETFB DNMBP IFT57 TTK MAS1 RFX7 DYNC1LI1 ZNRD2 MEIG1 PACRG CIB2 PAWR PAK2 PPP4C KIFC1 MAPRE1 YWHAG WDR3 PTK7 PIGQ SLC9C1 TTC6 SUB1 CDV3 CLTB ALPK1 ATAT1 CYB5D1 KIF7 FSD1 SALL1 COMTD1 ACTR1A NCALD VWA3B ELMOD2 VHL CDC14A RAB11B MAPK3 PTP4A1 ANKS3 CFAP53 SLC44A1 FBF1 TSNAXIP1 DRD1 LRRC40 ATP6V1A EIF4G1 LCAT CCT5 LDHB SPEF2 CEP152 G3BP1 AGBL5 SSX2IP ARMC9 POMGNT1 MAP7D1 APOO OPN4 KRI1 SURF4 ASPH RPS14 ANXA1 NSFL1C STOML2 DNAAF11 ENAH IFT27 RRAD MAPT UGDH CAD RAB29 FYN GPSM1 PABPC1 ZMYND12 PLPP3 EBNA1BP2 KIF17 LMAN1 TENT5C ADAMTS9 PLCE1 POC1B NUF2 ETFA TPD52 SLC17A8 DNAAF19 CFAP45 KIF13B NUP205 TBC1D7 DYNLL1 HSPA1B MAP1B KIAA1217 CTNNA1 DNAH8 TCTN3 CNRIP1 ULK4 ERGIC1 RSPH9 EZR LRP2 NUAK1 HPD TUBGCP3 MITD1 ADSS2 RP1 FASN NPHP1 RFC4 AK8 GMPPB HSPA4 AGBL4 ADAMTS20 EXOC4 SRSF7 CNTROB CDKN1A CCDC33 SORBS3 PRDX3 MAP1LC3A KIFAP3 TUBGCP4 UBE2B SLK CCT4 KCNQ1 FOXA2 CCDC17 AKAP4 TMEM107 PRKN MYO1C PCNT OSCP1 PRKAR1A WDR35 PPP1CB RAD23B DAAM1 DLD BBOF1 FAM216B TBCC PABPC1L RBM20 KISS1R GALNT11 CNN3 JADE1 ULK3 MAPK15 WRAP73 APOBEC4 NUP37 MYG1 EIF3L VCL TRAPPC3 DAW1 EXOC5 ATP6V0D1 DARS1 IFT81 CABS1 CDC20B CSNK1E CCT7 EIF3B CFAP251 HYDIN PIAS2 TEKT3 EIPR1 USP8 LRWD1 PSRC1 BLNK ADCY5 TCP11 CCDC170 LPAR3 SPAG17 TUBGCP2 MAL PPP1R16A ENO2 CCDC28B FGFR3 ANP32E KCTD17 SNX17 FAM81A RAB11FIP4 CRABP1 CRB3 MAP6 GPR83 HAUS2 SFI1 RACK1 U2SURP DYNLT4 RAB28 CFAP100 TRIM59 CACNA1F ENKUR DCLK1 CHMP4B PIGS CRMP1 ACTL7A RBKS AJAP1 DHX36 EIF5A STK36 NPHP4 MERTK MAP1LC3B PKHD1 LIMA1 MIB1 SEC61A2 USP21 STK38L SPATA7 LRBA PKHD1L1 DCTN4 YTHDF3 KIF5A GLG1 CRIP1 TRAPPC10 EIF2S1 RIPK1 VPS35 SREBF1 POLR3B GCN1 SUGP2 CEP83 USH2A CHD4 CEP192 TRPV4 ADCY3 DRD2 CHD6 RAB18 CEP170 PTGR2 DRC7 RAB3IP IFT122 SAXO4 KATNAL1 PPP2R1B RPL12 CCNA1 PAFAH1B1 ZC2HC1A ANXA3 MECR WHRN ATG16L1 GUCA1A TRIM3 WDR44 FAM229B PPP1R9A CLEC7A NEK9 ZBBX CIMAP3 FAHD1 ARIH2 DUSP14 CEP70 PPM1E ATP5F1A ATP4A ROPN1 LRRC8E NPHP3 TKT TPP2 DNAL1 SNX10 CDC27 CLDN2 RAPSN PKD1 ANKS6 PPP1CA TCTN1 ARF4 MAP2K1 TGFB1 STX3 GNAT2 CCT8 CD55 CDK5RAP2 MCIDAS KIF22 AIPL1 DNAH11 AKT1 ELP4 DLG5 CFAP263 SYNE2 ATP6V1C1 IFT43 NHERF1 MROH2B PIH1D2 TSPAN8 CNOT9 GPSM2 INPP5E RTN4 SPAG4 SERBP1 ST6GAL1 VPS37C CDC14B GUK1 MCM4 EML1 HHIP HAUS5 AKAP7 SPAG1 RSPH1 SPATA4 TULP1 RUVBL1 CAV1 SEC24B RACGAP1 ABCA4 ACADM KATNAL2 MOS EVC FSCB BPHL EFHC1 LRRC18 ABRAXAS2 DHX9 TGFBR2 HAUS6 ZAP70 LRP3 CEP89 OPRL1 RTTN RAB11FIP3 MYO7A CTNNAL1 TUBA1B CELSR2 DNAJA1 UQCRFS1 ANXA11 CBY1 BIRC5 ALS2 RNF38 ELMOD3 RPL4 GNB5 DNAAF6 MTTP GSTM5 STK11 SNTB2 ZSCAN18 DYNC1I2 GNB1L ADCK5 DZIP1 TTC21A GPBAR1 VAPB SMC3 CNGA3 P4HB CNTRL DBT SIAH2 FSIP2 GGT7 NBEA DNM1L MORN5 TEX9 CUL1 DNAAF2 TMEM237 TMEM231 SEPTIN4 SF3A1 DNAH17 MID1 CHD7 TUBB3 CSTF3 SPATA18 GRXCR1 PRMT5 NUMB CACNA1C PSPH UNC119B PHTF1 BLOC1S2 PPIL6 PTPN23 ARFGEF2 RER1 SCYL1 ZFP36L1 TUBB6 OGDH PSMD11 TMEM43 CCDC89 EIF5B CLPX CEP55 PALLD NEK4 KCNJ16 ARHGAP5 CETN3 CD82 EFCAB7 CFAP58 CATSPERD OFD1 LRRC45 CARS1 CALCR DNM2 PNKP ABCC4 ODF2 TOM1L2 FAAH AQP5 MKKS NRDC NUBP2 CTNND1 MAGI2 RILPL2 ATP6V1B1 SORD SNX9 CLGN GLT8D1 PRKAG2 INVS MACF1 TPRA1 OCRL KCNH3 MMAB TBCCD1 KIF6 WDR31 SPATA17 DNAH9 UBA6 AGTPBP1 INTU MPHOSPH9 RILPL1 SUCLG1 HAUS1 CSNK1D UBR5 GRK4 NUP35 ACTN4 PTGER4 CCDC47 KDM1A USH1G NME8 HSD17B12 TSPEAR SAXO6 EHD1 USP33 ADGRV1 FIGNL1 EIF4H SCNN1A GOSR2 KIF23 INHA LRRC56 ACTC1 NUP85 TUBA1C CDHR3 MNS1 TSG101 DYNLRB2 SNCG PAX8 GORAB CEP41 CCSAP HAUS7 MCM8 CFAP184 KIF9 PIK3C2A ABLIM1 PSEN2 DSG2 NEK10 CDKL5 YIF1B TPI1 CFAP210 HNRNPLL HABP2 RBM3 VPS45 CNGA4 KIF1B HERC2 MYCBPAP FKBP1A RAB21 CSE1L RIIAD1 HNF1A PTPDC1 RANGAP1 KIF3A RIPOR2 NUP93 FSTL1 CCDC78 USH1C GSK3B OSBPL3 VANGL2 GPR173 RPL10A CEP164 POLA2 LIMK2 LRGUK N4BP1 DZIP1L HYLS1 CDKN1B EIF2D ALCAM PRICKLE2 RAB34 DNAJC12 PGK1 STX8 TUBB4B SLC12A8 ODAD1 EIF2S2 CNGB3 CCDC61 RAN GPR161 CSNK2A2 TTLL7 PIP FOCAD HGS ACADSB GRK2 MTOR NUCLEOLIN DNAL4 PFN1 PKP3 MYRIP PDIA3 GPR88 BBS1 PRDX5 ARHGEF18 IFT74 RPS19 LAP3 PRICKLE1 ARL13B TTLL6 STRC PGD LSM5 SPTLC1 ORC2 KIF3C NUDT16L1 TRIT1 RAB23 AKNA CEP95 TSC1 DDX3X TUBA4A GUCA1B LCA5 PSMD2 NOTO PPP1CC PLK1 CNP PDHB AK1 KCNH1 PDE1C MCHR1 CRYL1 KCNMB2 UBE4B EFCAB12 ARL6 CDKN2B GLI3 SPICE1 CAPN2 USP39 STPG2 CRK RARS1 RP1L1 SMPD2 NUP214 CCDC112 TSFM GNAI2 FOXP1 ARHGAP36 TCF4 FXYD5 PKD2L1 PQBP1 GOLGA2 GPR157 MYO6 SEC23IP SLIRP YPEL1 NME7 PAXIP1 VMO1 CLXN GLOD4 PDE6G TOGARAM1 RRAGD PFN2 KPNA2 AFG3L2 MOK TTLL3 PKD2 GLIS3 AURKA DRC9 ARL3 BARD1 LRRC59 TULP3 CEP250 ATP2A3 SAXO2 MYOC OGG1 BTF3 STK39 CUL2 WDR6 CEP350 STK33 ANKRD26

Column: dmm-17-052000-TableS1.xlsx-v7-static-Breslow_Hh_Screen_Alt_name
Genes (73): CATIP SPAG6 CFAP20 CNTRL CFAP46 CFAP61 CEP83 DRC7 CNOT9 IFT22 ABITRAM CFAP206 CEP126 HACD3 CFAP73 RSPH14 CFAP126 CFAP54 ERBIN CFAP157 ADGRV1 SPACA9 BBOF1 DIAPH1 CFAP53 DRD1 MTCL1 RP2 CFAP97 CFAP119 SELENOT CFAP77 KIZ CEP131 CFAP44 CFAP100 EPB41L2 ERICH5 CCDC191 MOK CFAP221 JADE1 PROSER3 CCDC183 ARHGAP35 RAB29 EPB41 DNAAF5 CCDC180 JHY CFAP69 CFAP43 ERICH3 CFAP57 CFAP58 RACK1 EPB41L3 CFAP36 CLCN4 PRR29 TIGAR SAXO1 CFAP45 RITA1 GFY SAXO2 SLF1 CEP162 CFAP74 CFAP161 CFAP52 PLPP3 CFAP70

Column: dmm-17-052000-TableS1.xlsx-v7-static-Breslow_Hh_Screen_Gene_name_human
Genes (1892): PTPRK PKIG CDC5L IGBP1 PLA2G3 EVI2A CFAP263 CCT6A TGFB1 RBX1 GNAT3 STIL GBF1 ADAMTS8 DDX1 RAB3IP IQCH PSMC2 PIP DRC9 ENKUR GRK4 MTCL1 HUWE1 ACAT1 DNAI2 STRC ADAMTS16 KLC1 PCNT SLC2A1 RSPH6A TACR3 WDR44 USP39 TTC21B APMAP SPART CPD CEP76 PPIL6 DYRK3 CRIP1 HSPA4L CELSR3 MINDY4 ARL2 SSX2IP CCDC47 DDX3X RSPH1 TUBGCP5 CEP19 BRCA1 ATG3 CCDC181 SKA2 CDC14B NUMB SPTAN1 MRPL4 HAUS6 MARK4 GLB1L2 DCDC2 CUL1 PRKAB2 DDX5 GOLGB1 EIF3L PPARA NEK9 PRKAR1B SRGAP3 HACD3 KIF14 CEP63 G6PD CTXN1 YWHAE AKAP14 DNAH8 LAMA5 SIRT2 NCK2 WDR38 PGD MX1 FBXL13 DRC7 ATP5F1A SENP3 FOXA2 PSMA7 MAP4 BAG6 NPM1 RITA1 AP3M2 FOCAD TTF2 PLIN3 LANCL2 ATF3 CHCHD2 NT5C3A DNAJA4 CHPT1 PRKCB KRT13 AFG3L2 IPO5 PQBP1 CD36 SPAG16 DZANK1 MROH2B CNGA2 PAICS ANXA7 PPM1L TUBB2A CASK AMBRA1 SUB1 OCRL TAPT1 PFN2 MAP1LC3A STOX1 DVL1 ACLY CRK CEP250 EIF5B HDAC6 DCLK1 KIAA1217 IDI1 ABHD6 STK3 GUCA1B PSPH SRSF7 GART PSKH1 WRAP53 WDR90 DCTN4 SALL1 KIFAP3 PKD1 CETN2 DYNLL2 NUP93 PFKP DAB2IP WDR47 DDX59 E2F4 RCAN2 DRD1 CIP2A ATG14 CHD7 IFT38 TUBD1 NCALD DRC2 TAGLN2 BBS1 STX8 LCAT USP8 CSNK1E LRRC46 CEP43 PIGK DPYSL2 CPLANE2 SORD ELOVL4 FAM149B1 FSCB ZNRD2 TULP1 CCDC74A CSNK1G1 CFAP77 ARMC3 SURF4 EXOC5 TGFBR1 RPS19 CATSPER3 CFAP20 FSTL1 ERP44 TOPORS TOM1L2 CFAP73 IMPDH2 CCDC17 LRRK2 CAT CFAP44 SPATA6 CTSZ NOTCH1 MAPK3 LAP3 DLG5 SCLT1 PTCHD3 MKS1 PDAP1 NME8 PIK3C2A DNAH2 TMEM17 NUP85 CCDC34 ACOT9 TMX2 KDM1A RPS14 CROCC BARD1 PRPH2 CYP51A1 SORBS3 PEX6 DRD5 OFD1 NEK2 KIF23 CCDC89 DPY30 RRAD SMAD2 RAB18 NRXN1 SLK PAFAH1B1 EFCAB12 LCA5 NR1H4 MYCBP VPS37B PRAF2 MCHR1 KCNRG PDE4B ANXA6 KIF24 ACTN4 CERKL DNAJB13 MAL CAPS2 PIGS SUMF2 TF GUCA1A KPNA2 DLD CEP170 SPACA9 ARFGEF2 PTPN13 IRS1 RRAS RIBC2 PDZD7 ERGIC1 HAUS1 SMPD2 NUP98 SMAD3 CDC73 CSNK1A1 UBA6 ODAD4 BBS9 RAB11A AQP5 C2CD3 OPN5 IFT172 DNHD1 RTTN TIGAR PACSIN2 HSD17B4 MTOR TSGA10 PGK1 CEP162 ACACA BLOC1S6 ARHGAP1 ELP4 CATSPERD CDKN2B ECHS1 MAK ADAMTS20 TGFBR2 TPM3 DYNC1I2 WDR5B CACNA1C TBX3 PALLD LGALS3 RRH DEFB1 MIPEP IFT52 MAPRE1 HKDC1 VPS4A NUDC MAN1C1 ACTR10 ODF2 CFAP74 LCP2 SLF1 EEF1A1 KIF3A CFL1 AP1M2 PLCE1 CAD PACRG CYRIB FLNA ADCY6 AGR3 TUBGCP4 TXNL1 SHANK2 TUBB4A KCTD10 NAPEPLD XPO1 CEP128 TUBA1B LRGUK ENO2 CLXN BIRC5 CYLD FSIP1 TUB LRRC71 KCNH3 RAB35 TPPP3 POC1A CCT4 RPL21 NACA KIF19 CFAP221 SAXO6 GPSM2 POMGNT1 CDC14A SLC4A1 SFI1 PRNP GAPDH BBOF1 KCNH1 CFAP126 ATG5 DYNC2H1 TTLL5 MAP1A LRP2 CNTRL ODAD1 AMT DRG1 RAN EDC4 ARR3 GRK2 CFAP58 HSD17B12 IFT70A ABCA13 CACNA1F NEK1 PLS3 PRDX4 OSCP1 CDC42 ARMC9 ARMC2 TPI1 SAV1 RPS7 MAPRE2 ATMIN HNRNPK CAPZB FMO5 ANO1 CRABP1 CCDC13 U2SURP HSPA5 GNAS GNB1L EML1 MYO1C CATSPER2 CNP PDE6B PYCR3 CDV3 IQUB SLC2A13 MITD1 STK38L JAZF1 CHD6 TSPAN8 RPL12 CFAP46 ADH5 EPS15L1 NUP205 KIF3B PPP4R4 SUFU SMC3 TESK1 CHD4 ENPP5 UBE2B CEP295NL CCDC81 CDK5RAP2 CIBAR1 BBS7 BPIFA1 LASP1 ECPAS PCGF5 CAV1 UQCRC2 CEP104 KIF17 SPATA17 WBP2NL RRAGD NEURL4 DNAAF10 SRI TUBGCP2 GLIS3 ATXN10 BLNK DNAH12 TUBB DYNLT1 TRAF5 MYH9 DCTN1 CLCN4 CCNO KLC3 TULP4 DNALI1 AGBL5 CCDC63 MZT2A NUP214 HSPA1B PARD6A COPS8 GLOD4 CIMAP3 PPIA NUP37 LCLAT1 PDE1C SCAPER RAB28 PIK3CG SUCLG1 TMEM107 MCM8 MCRS1 CDKL5 CDK11A PROSER3 DNAJA1 WDR48 SLC39A10 GNGT1 AK1 CIMAP1A MPC2 PKP3 FAM81A NEK3 PPP1R7 CEP68 FTSJ3 PLEKHB1 PRPF31 KIAA0319 RHO STK36 ANXA3 POMK P2RY14 FIGNL1 POLR3B TMEM70 MAP1LC3B EHD3 LRRC18 PRIM2 GNAQ USP21 CLASP1 HNF1B PRDX3 ARL13B PARG CLIP1 SF3A1 LYZ ULK3 PLSCR2 DCTN2 RACK1 TEKT5 SRA1 EIF2S2 RGS22 RFX4 PDLIM5 KIZ GPI MERTK AK5 USP9X VPS45 TSFM ANKMY2 RPGRIP1L DRC10 LIMA1 INVS RGS9BP IFT25 EIPR1 DHRS3 ONECUT1 CES1 SLC25A3 ALS2 AKAP4 HSPA2 EPB41L3 MYCBP2 STUB1 CFAP45 ATP6V0D2 RANBP1 DDAH1 RNF26 ALPK1 ERICH3 GPD2 GIT1 ANKS3 LRRK1 ABCC4 PTP4A1 SPAG1 CD55 HSPA9 EFCAB10 ZMYND10 TTBK2 TMEM80 ORC1 MAP6 WDPCP RSPH3 AHI1 PROM1 VPS37C SYNCRIP CD151 WNK4 KRI1 KIF11 PPP1R42 MLEC PRKAR2B CDH16 EIF4H AKNA RABL6 CTNNA1 CCDC146 PDIA3 RAPGEF3 MTHFD1 USP19 ANXA1 VDAC3 SHH B9D2 IPO7 POLA2 PDE6D WASF3 SREBF1 PRICKLE2 KIT FNBP1L HSPA8 RAD23A CCDC15 TRRAP PAQR3 RABEP2 ARHGEF18 CST11 EXOC6B CFAP100 LAMB1 MEIG1 CAPG XPNPEP3 ABCE1 PPP6R3 N4BP1 RER1 SEC23B TMEM218 CSNK2A2 OPN1LW LRWD1 KIAA1549 LRRC23 TACC1 SPATA18 TOGARAM2 ANXA4 CCDC68 ARF4 STK39 ACTN1 IFT74 RFX3 RPS13 NUP107 WWTR1 OGG1 HYLS1 GUCA2B PIH1D2 HSPH1 UBXN10 NOTO SLC27A2 KCNJ13 IFT20 GLIS2 CSNK2A1 GUCY1A2 KTN1 CCDC33 CFAP54 ARHGAP35 FBXW9 CLRN1 STOML2 TCTN2 PPP1R16A MAP2K1 STPG2 PPP2CA ACADM UBR4 MAP9 ULK4 RRP7A GCN1 HSPA1L H2AC18 AVIL TPT1 MMAB TRANK1 CATSPER1 ARL6 CAMK2D NDRG1 EEF1G P4HA1 ANKS6 TTLL4 SF3B2 TSPEAR EHD1 PHLPP2 TMT1A KIF6 FOXP1 ATAT1 OPN1SW SSNA1 ARPC3 HTT ARFGEF1 RILPL2 CRHR2 NIN MAPT SH3GLB1 DYDC2 RP1L1 ELMOD2 EVI5L PRPF6 FLII CFAP119 IFT54 CCT5 RGS9 WNK1 RABGAP1L CFAP57 RILPL1 TUBB6 COMTD1 PNKP NPY5R EZR USP2 MID1 GPBAR1 KATNAL2 CAPSL SHROOM3 SNX10 CLGN PRDX1 ALDH1A1 FLCN RIPOR2 SUGP2 CLTB COMT ATOH1 PIK3C3 CLTC CATSPERZ PTGS2 AKAP9 PTGER4 RARS1 TEKT3 KCNMB2 TCEA2 SLC9B2 RAB11FIP3 RBM20 PKHD1 FANK1 ATP4A SDCCAG8 SCNN1A TAF15 CRNKL1 PSMD5 DCXR TARS1 KPNB1 CEP55 TTC23 CCDC88A TACR2 FAM161A TRIM59 GSTM3 PCDH15 KCNAB2 CNGA3 WDR31 TUBGCP6 IQCK ORC2 CHD5 KIAA0586 MCAM KIF7 CIAPIN1 INPP5E OPRL1 HARS1 SEC22B HSPB1 PGK2 GOLGA5 SAXO1 ALCAM RPLP2 SERBP1 TMEM232 DIXDC1 IFIT3 CEP135 LRRC43 GNA11 GPC1 PPEF2 PTGS1 SNTB2 SPAG4 PSMC1 TRIM32 MXI1 TTC21A ANKRD42 HABP2 PSRC1 NT5C2 GLUL WDR6 HNF1A RABL2A ADSS2 NASP MOK FSD1 KIF2A FSD1L SLC75A1 EIF2D ACTR3 TBC1D32 CEP41 WASF1 TUBGCP3 LMO1 MYOC SLC26A6 USH1G ODAD2 ATP6V0D1 CEP78 LRRC59 MYH10 APP HYDIN DHX40 KIF13B NEK10 EIF5A RPL4 RIIAD1 GPR173 MAPK15 HERC2 CD99L2 CCT8 TULP2 DNAI7 GNAI3 CCDC77 TAS2R4 TPGS1 CFAP36 RAB11FIP4 CNTROB EFHB ACADSB ATP6V1C1 CEP95 DYNLL1 DHX30 HAUS3 CATIP MORN2 DNAH14 ISLR LPP CAMK2A CFAP157 TUBA4A RGS3 TRAPPC9 EXOC3 DSG2 PPP2R3C DNAI4 FOXN4 NME1 EFHC1 NSFL1C PTPDC1 MKKS GMPPB COG4 PTCH1 SEC23A AGBL4 PRPF8 STK10 NR1D1 ENAH NUDT16L1 RCSD1 CCDC40 PABPC1 SCYL1 ZNF474 STIP1 RP1 CCDC112 PKHD1L1 NUF2 PRKACA TPD52 DSC2 MAP1B HSPA4 TULP3 TTLL1 ONECUT2 GCDH TENT5C BBS4 ABCA4 GMNC BAG3 CDK1 CCDC66 PA2G4 ZFP36L1 MOS GSN CNGB1 CEP192 SPATA4 NEURL1 FKBP8 LRBA EPHX1 CHP1 TTLL7 CCT3 TMEM231 PARP2 RAB7A RPL10A SLC12A2 AKT1 SASS6 SLC12A8 HADH TEKT1 ACTR1A STOML3 RIPK1 ODF2L DMD KLHDC9 DAAM1 RAB27A MMP21 DHX9 CLPX PAXIP1 CCDC18 CYS1 CTNNAL1 VANGL2 DNAH9 KIF9 GUCY2F WDR1 ANO2 SPAST ERBIN ALDOC CALCR DNAAF2 CPNE3 ADPGK LSM5 CBX5 DNAAF3 WDR54 PCM1 MAD2L1 PPP1R14C CRYM DVL3 GPR88 PTGES3 DPCD BEST2 QRSL1 TEX26 PRMT5 FAM114A2 PTK7 CNN3 LDHB PKD1L1 NUAK1 BPHL TXNDC8 MAP1S VAPB GPR20 CFAP206 DYRK2 ABHD2 CEP152 NUP62 DYNC2I1 SLC2A2 DNAH5 LRRC49 STX3 LIMK2 RRM1 USH1C SPEF2 WDR19 TXNDC15 PODXL MORN3 DRC12 HNRNPLL MNS1 ATP8A1 ZAP70 PROM2 APOO GUCY2D CFB CKAP5 TTC17 GLRX3 KCTD17 CLDN2 CFAP251 PRICKLE3 MECR CSE1L PABPC1L PPID ODAD3 RTCB PPP1CC PSMD1 CAB39 ACTL7A DNAJC12 SNAP29 GPR161 AKAP7 MCIDAS ETFB MAS1 DSTN IFT27 RTN4 EXOC4 ABRAXAS2 LMNB1 CCNA1 GOLGA2 RFX7 WRAP73 AK2 RSPH4A NDUFA10 SELENOT KIF5C MORN5 INTU CALR UGDH SLC26A3 CLEC7A NEK8 STRADB VMO1 HAP1 OR51M1 HAUS7 HSPA1A RPGRIP1 ABLIM1 ASRGL1 CETN3 HIF1A LCP1 TEKT4 RPS9 ROPN1 VWA3B CCDC39 RANGAP1 KNCN IST1 DRD2 IFT56 OR2Z1 MAPK1 IFT46 DNAI3 CEP164 AP2B1 SQSTM1 NME3 MACROH2A1 CCT7 FSIP2 CKAP2L TTC29 TOGARAM1 EIF4A1 PDC CRMP1 KIF27 DIAPH1 PSME1 PRSS16 IFT57 GLG1 PRPF38A ENTR1 LYZL4 CEP72 NOTCH4 PPP1R36 TUSC3 RUVBL2 ATP2A2 TBC1D7 PARVA EZH2 EXOC6 BBS10 RSPH9 TBCE TEKT2 GNAL HSD11B1 SPTLC1 MYO7A GPX4 DYNLRB1 CCDC191 HHIP CEP350 TBCCD1 CDH23 CSTF3 FOXJ1 PSMD3 SPATA13 ARHGAP36 SPAG6 YIF1B IFT88 CALU CNOT9 RPL18 SPAG17 IFT43 DZIP1L EPS15 NRBP1 TUBE1 ANLN IGF1 TMED7 USP36 PKD2L1 ARHGAP18 CEP126 CNRIP1 CDC27 PHYHD1 ADCY10 PSMD2 CCDC172 RO60 SSTR3 AXL ADCY5 ACTR1B CCSAP CFAP69 CCDC50 SLC9C1 CSPP1 NEDD4L GGT7 TTLL6 AJAP1 UBA1 CKAP2 NINL SNTN EIF4G1 IFT80 QDPR HAVCR1 PEF1 GPR157 CISD3 CATSPERG PRR29 RGS14 MCM2 PDE6G PLPP3 CDKN1A GNAT1 PSMD11 RAB23 MAP7D1 TBX1 TBCC DDX6 MAPKAPK5 EIF3B DNM1L SNX9 PRKAG2 TEX9 KCNJ16 HIPK1 DYNC2I2 NPHP4 CBL CRB3 KARS1 CFAP210 AURKA CCDC180 CTNND1 EIF2A CNGA4 ACTC1 CCR6 PPP4C RNF38 ATR YWHAZ CPAP RBM3 TPP2 SEC63 RSPH14 EFHC2 GUK1 EMC3 IFT122 PDE6A TPPP2 SCCPDH OSBPL6 AK8 KIF1B CRYAB TUBA1A GSTA5 CNOT1 ARPP19 PAQR5 TNPO1 NEK4 ERICH5 TTLL11 MLF1 CEP290 NUDT21 PRDX5 NPHP1 FYN ZMYND12 DNAJB6 ADCY3 HSP90B1 NGFR VCL IMMT TXNDC9 RAB10 CHMP4B KATNAL1 SUSD2 CCDC28B CDC20B TBC1D30 HAUS5 HADHA TCP11 LRP3 DNAH6 FUZ ACE2 TSC2 LDHC DZIP1 ST6GAL1 INPP5B XPO5 ADAMTS9 CSNK1D CYP2F1 DARS1 NDE1 DBT OGDH EVC ASPH FGFR3 DRC1 PLK4 NCLN MAPRE3 TRIP11 KIF22 CEP20 CETN1 DNAH3 OPN3 DNAL1 KCNQ1 PIK3AP1 DNAH1 FBF1 ABITRAM BLOC1S2 CLIC6 FXYD5 ANAPC2 SLC44A1 TACR1 DNAI1 TCTN3 PKM GLI1 EEF1B2 TCHP SLCO4C1 B4GALT1 ADAM17 TMEM141 ARL2BP DRC4 GSTO1 ADGB ATG7 YWHAQ ASNS STAT3 RPL7 LMAN1 CABS1 PRKAR1A MYRIP ARL3 SKP1 PRPH CIB2 IGF1R SLC22A4 ISYNA1 SEC24B TSC1 NTPCR MYO6 KCNF1 GOSR2 CDHR1 SLC25A31 KDM3A DRC8 PSMB5 WDR3 PSEN1 MYO15A LRTOMT DAW1 NDUFS1 ATG12 XPO7 DNAAF1 CRYL1 CDK20 GFY PKD2 APOBEC4 PPP2R1B GABARAP ENDOU NUDCD3 HMGB2 MST1 POC1B CCNQ ARIH1 PPP1R9A PARD3 CCDC170 GSK3A CIMAP1B PRKACB ATP6V1A LRRC56 MYB LIN54 UQCRFS1 SLIRP VCP DNAAF4 YPEL1 TMEM67 TUBB4B TTK KISS1R FAM216B WDR35 GNB5 SEC61A2 LRRC8E SKA3 SGPL1 TTLL8 EVC2 CFAP61 UBE4B DNMBP TP53BP1 EFTUD2 EXTL2 FAM229B PSMA6 SGPP1 VHL NME5 PTGR2 TMEM138 DUSP14 GORAB NBEA NUDCD1 CRX TMEM177 CEP120 CEP97 DCTN3 EIF2S1 CTDSP1 ARF6 GNB1 TKT CCHCR1 RAB36 EGFR GALNT11 DLEC1 PHTF1 NPY2R RAB29 MAPKAP1 EIF4B SH3GL1 PAWR GSK3B IQCE GPR22 PAK2 EFCAB7 GNAI2 ELMOD3 ATP6V1B1 FBXO15 DYNLT2B CD82 CELSR2 UBC PDE4C MED31 CATSPER4 MCM4 USP14 LRRC34 PHB1 SYNE2 CCDC78 HSP90AA1 FKBP1A CYP4B1 CIBAR2 TP73 RAB8A AKAP3 ETFA RAPGEF2 UNC119B SNAP25 B9D1 DYNLRB2 SPATA7 PPP1CB SLC4A8 NAXE ADCK5 CDHR3 PRCD CNOT10 RNF34 MYCBPAP TRIT1 ADGRV1 PTK2 RP2 HTR1B DIO1 KIF5B TUBG1 NHERF1 RRP12 HAUS2 TMC5 BTF3 TOX3 RPL27 ABLIM3 RETREG1 LRRC8B FEZ1 DDX21 DISC1 RACGAP1 NFE2L2 DNAAF5 HTR6 GLI3 MYO5B CNOT3 GET1 PHC1 AIPL1 RAB3IL1 USP33 ARIH2 CCDC22 RAB34 SRRT RALGAPA1 THOP1 HSP90AB1 PSMC5 NME7 YTHDF3 SLC9B1 GDI2 ATP2A3 RAB17 HGS PDHB KATNIP PFN1 PAM WBP2 HAUS4 ZNF365 SNX17 NUP35 PTPN23 INHA ZC2HC1C AK7 FASN LZIC TTC12 CUL7 MOGS WHRN LSM2 DNAH10 EFCAB6 NAPG RIBC1 CCT2 SYNE1 DNAAF11 G3BP1 HYAL3 TRPV4 ZIC2 MYO5A MAGI2 STK33 PTPN11 DHX36 VIM GRXCR1 PIK3R4 RAB11B POR PAX8 CAPN2 CD9 ALMS1 CBS EBNA1BP2 EEF2 ACTR2 SPTBN5 PPP5C UGP2 SIAH2 CFAP70 GALR2 CDKN1B CCP110 CFAP52 LRRC20 UNC119 ANP32E CSTB DNAL4 NEDD1 MYO3B CTTN PRICKLE1 PLK1 HSPD1 TMEM237 KIF3C HSPBP1 CYB5D1 DRC3 DNM2 GMPR SMO BBIP1 PHGDH FAAH SPICE1 SPATC1 CC2D2A ACTB CABYR STK11 MS4A5 OSR1 ZBBX EPB41L2 RBKS AGTPBP1 DRC11 ZSCAN18 CFAP97 CDK10 LZTFL1 NOAZFP TOM1 DYNLT4 PLCB4 PLCH1 ANXA5 RSPH10B CATSPERB CFAP91 TRAPPC3 CALML4 PEBP1 ATP2B4 LRRC72 PRKN IFT81 SNRNP200 CARS1 CEP57 HPD LUZP1 BBS2 TM9SF3 DNAH11 KCNJ10 NRDC DYNC1LI2 PIAS2 TCP1 CUL2 CP RPGR ELAPOR1 JADE1 TPRA1 GPSM1 SKA1 PYCR2 ASPM MT3 FLACC1 CDC20 CDS1 TSG101 LRP2BP TBC1D31 IFT140 LRRC73 TCF4 TACC2 CNGB3 ODF1 PPP2R1A KIF5A ASAP1 RAD23B DRC5 CCDC14 MED29 BBS12 OPN4 MTTP CORO1B CD81 POC5 IFIT1 NEDD9 ALDH18A1 SPA17 DYDC1 GDF5 TTC8 ANKRD26 CFAP53 OSBPL3 TUBA1C EEF1D TRAPPC10 CFAP184 GNAT2 CFAP43 PPM1E CNGA1 SLC25A10 PPP2CB FHDC1 LPAR3 IDE CCDC60 GLI2 YWHAG CENPF DYNC1LI1 PPP1R2 PACSIN1 GOLGA3 LRRC45 WDR11 RUVBL1 NUCLEOLIN COQ10A SEC23IP GPR83 IQCB1 ROM1 AGBL2 UBQLN1 ATP8A2 BBS5 CEMIP2 GLT8D1 SCRN3 ANK3 RAB15 DNAH17 DYNC1H1 DMAC2L RILP TMEM43 MAP2 TRIM3 EPS8L2 CSNK2B NUBP2 IDH1 OSBPL1A PRKAR2A FKBP5 TMEM216 SAXO2 PPP1CA ARHGAP5 TTC6 TTLL9 GRK1 USH2A UBR5 ZNF423 MDH1B CBY1 RAB21 ENKD1 NPHP3 DYNC2LI1 IFT22 CEP70 CFAP65 PTPRQ DNAAF19 PSEN2 CEP131 RFC4 MIB1 CILK1 CEP83 TTLL3 GLIPR2 GSTP1 ATG16L1 RYR3 SLC17A8 PFKM TCTN1 RAB1B HK1 NEK11 ATP6V1D GET3 VPS35 CFAP161 MPHOSPH9 PBK CCDC183 P4HB CYFIP2 TUBB2B BAG4 CTNNB1 TSNAXIP1 NUBP1 PIBF1 FAHD1 SNCG ANPEP NDC80 SAG GAS2L2 YAP1 WDR5 COPB2 ZC2HC1A TUBB3 MACF1 EPB41 PCDHB15 HAUS8 SAXO4 SPEF1 RFX2 DRG2 ANXA11 CEP89 LRRC40 WDR62 AWAT1 UMOD RAPSN CCDC61 PIN1 DPH2
